Source: Rummagene, which extracts columns of genes from supplementary tables. Genes are given as human symbols even where the study used another organism, and not in the table's order.

Genes (26): VPREB1 RNASE3 XKR4 TESPA1 CDKL4 PRRG3 SLC30A4 MRC1 PMP2 SHD LILRA5 POU2F2 OR6B1 SNTN C8A OR8U1 DNTT OR11L1 AKAP5 SELPLG S100Z ADAM7 CEBPE DNAH12 BICC1 CLEC12B
Column: 41598_2019_46261_MOESM2_ESM.xlsx-Supplementary_Table_S15-Gene_Name-Normal-like
Caption: gene expression profiling and for validation by quantitative reverse transcription PCR (qPCR) (Supplementary Tables **S1**)  Final revised supplementary tables sheet

Genes (19): CEACAM6 G0S2 ASPM MMP13 SACK1D SCARA5 FABP4 GPD1 MMP1 C7 CST1 GJB2 TIMP4 MMP11 ADH1B THRSP CIDEC BUB1 COL10A1
Column: 41598_2019_46261_MOESM1_ESM.docx-4-Gene_Name
Caption: profiling and for validation by quantitative reverse transcription PCR (qPCR) (Supplementary Tables S1 and **S2**)  Final revised supplementary tables document

Genes (16): CDC45 KLK4 ACKR1 LYVE1 CEMIP SAA2 VEGFD SAA1 PLPP4 ADH1A PLIN4 TUBB3 AQP7 CENPA PLIN1 CKAP2L
Column: 41598_2019_46261_MOESM1_ESM.docx-5-Gene_Name
Caption: profiling and for validation by quantitative reverse transcription PCR (qPCR) (Supplementary Tables S1 and **S2**)  Final revised supplementary tables document

Genes (7): MMP3 MMP13 ADAMTS5 MMP14 ADAMTS1 MMP11 MMP1
Column: 41598_2019_46261_MOESM1_ESM.docx-8-GENE
Caption: profiling and for validation by quantitative reverse transcription PCR (qPCR) (Supplementary Tables S1 and **S2**)  Final revised supplementary tables document

Genes (5): MMP14 MMP1 MMP13 MMP11 MMP3
Column: 41598_2019_46261_MOESM1_ESM.docx-9-GENE
Caption: profiling and for validation by quantitative reverse transcription PCR (qPCR) (Supplementary Tables S1 and **S2**)  Final revised supplementary tables document

Paper: PMC6620270 (part 5 of 5)
